Source: Rummagene, which extracts columns of genes from supplementary tables. Genes are given as human symbols even where the study used another organism, and not in the table's order.

Genes (1666): A2ML1, AARS1, ABAT, ABCA3, ABCA7, ABCB11, ABCC3, ABCC4, ABCC8, ABI3BP, ABL1, ABO, ABTB3, ACACA, ACACB, ACAT1, ACCS, ACE, ACER1, ACKR1, ACOX1, ACOX3, ACP5, ACTA2, ACTG1, ACTN4, ACTR5, ADAM11, ADAM15, ADAMTS4, ADAMTSL3, ADAR, ADARB1, ADCY4, ADGRD1, ADGRE1, ADGRE2, ADGRE3, ADHFE1, ADK, AFAP1, AFDN, AFG1L, AFG2B, AGA, AGBL3, AGFG2, AGO2, AGPAT2, AHDC1, AHR, AIFM3, AKAP10, AKAP13, AKTIP, ALCAM, ALDH16A1, ALDH18A1, ALDH1L1, ALDH1L2, ALDH3A2, ALG5, ALKBH4, ALOX5AP, ALPK3, ALPL, ALS2CL, AMFR, AMPD2, ANAPC2, ANAPC4, ANKDD1A, ANKH, ANKIB1, ANKMY1, ANKRD10, ANKRD11, ANKRD13B, ANKRD55, ANKS1B, ANKUB1, ANO2, ANP32A, ANXA11, ANXA2, ANXA5, ANXA6, ANXA9, AOAH, AP2A1, AP2B1, AP3B1, AP4E1, AP5B1, APBA1, APBA3, APOBEC3C, ARAP1, ARF3, ARHGAP1, ARHGAP24, ARHGAP27, ARHGAP33, ARHGDIB, ARHGEF19, ARHGEF2, ARHGEF33, ARHGEF39, ARID1A, ARMC7, ARPP19, ARRDC2, ARSB, ARSG, ART3, ASAH1, ASAP3, ASB7, ASCC2, ASGR2, ASIC1, ATAD2B, ATE1, ATF6, ATG10, ATG16L1, ATL3, ATM, ATP2A1, ATP2B1, ATP2B2, ATP2B4, ATP5PD, ATP6V0A2, ATP6V1C1, ATP9A, ATPSCKMT, AURKC, AVL9, AXDND1, AXL, BABAM2, BAG4, BAG5, BARD1, BAZ1A, BAZ2B, BBS9, BCAS4, BCL2, BCL2L13, BCR, BFSP2, BICD1, BIN1, BIRC3, BLK, BLM, BMAL1, BMP1, BORCS5, BORCS7, BPHL, BRAP, BRAT1, BRD7, BRD8, BRF1, BRPF3, BSN, BST1, BTN1A1, BTN3A2, BTNL9, C10orf120, C11orf65, C12orf43, C14orf93, C17orf75, C19orf12, C19orf53, C1QC, C1QTNF7, C1orf159, C1orf54, C3AR1, C3orf70, C5orf47, C9orf72, CA1, CA12, CAB39L, CABP4, CABP7, CACNA1G, CAD, CALHM6, CAMK1D, CAMKK2, CAMTA1, CAPN13, CAPN2, CAPRIN2, CARD19, CARD8, CARM1, CARMIL1, CARS1, CASP10, CASP5, CASP7, CASR, CAST, CATSPER4, CATSPERB, CATSPERD, CATSPERG, CBARP, CBLB, CBS, CBX1, CC2D2A, CCAR1, CCDC136, CCDC146, CCDC15, CCDC28A, CCDC33, CCDC40, CCDC57, CCDC69, CCDC88B, CCDC9, CCHCR1, CCKBR, CCL17, CCM2, CCND3, CCR3, CCR6, CCSER2, CCT3, CCT4, CD244, CD247, CD2BP2, CD36, CD4, CD47, CD86, CD8A, CDA, CDC123, CDC14A, CDC27, CDC42BPA, CDH15, CDH3, CDIPT, CDK10, CDK13, CDK5RAP2, CDKL1, CDKL4, CDS2, CEACAM5, CEBPZ, CELF4, CELSR2, CENPN, CEP104, CEP19, CEP350, CFAP126, CFAP20, CFAP43, CFAP73, CFLAR, CHADL, CHAMP1, CHAT, CHFR, CHI3L1, CHLSN, CHMP1A, CHMP6, CHN2, CHPT1, CHRNA6, CHST8, CHURC1-FNTB, CIB1, CIMAP1B, CIZ1, CLCA2, CLCN7, CLDN14, CLDN19, CLEC12A, CLEC12B, CLEC16A, CLEC2B, CLEC2D, CLEC4A, CLRN2, CLSTN1, CMBL, CMTM8, CMTR1, CNGA1, CNIH3, CNN2, CNOT6, CNTN2, COBLL1, COG5, COL11A2, COL18A1, COL23A1, COL2A1, COL6A2, COL7A1, COL9A1, COLGALT1, COMMD10, COMTD1, COPA, COPG2, COQ8A, CORIN, COX6B1, CPA5, CPA6, CPEB4, CPOX, CPSF1, CPVL, CR1L, CRAT, CRBN, CREB1, CREB5, CRELD1, CRELD2, CRHR1, CRHR2, CRIM1, CRKL, CROCC, CRYZ, CRYZL1, CS, CSF2RB, CST3, CTBP1, CTBP2, CTC1, CTDSP2, CTNNA3, CTNNAL1, CTSB, CTSC, CTSS, CTSZ, CUL5, CWF19L1, CXCL16, CXCL8, CYB5R3, CYBRD1, CYP3A43, CYP4F12, CYP4V2, CYRIA, DAAM1, DAB2, DAB2IP, DAGLA, DAGLB, DAP, DAPK1, DBN1, DCPS, DCXR, DDA1, DDB2, DDC, DDRGK1, DDTL, DDX11, DDX18, DEF6, DEGS2, DENND2B, DENND4A, DENND5A, DENND5B, DEPDC5, DGCR8, DGLUCY, DHFR, DHODH, DHRS1, DHRS4, DHX32, DHX57, DIABLO, DIP2A, DLGAP4, DMC1, DNAAF1, DNAAF11, DNAH10, DNAH17, DNAI1, DNAJA4, DNAJB13, DNAJB6, DNAJC17, DNAJC28, DNAJC7, DNAL1, DNASE2, DNM1, DNM1L, DOCK3, DOCK4, DOK7, DPH2, DR1, DSC1, DSE, DTWD1, DTX4, DUSP3, DYNC2I1, DYNC2I2, DYNLT2B, DZANK1, E4F1, EBF2, EBPL, ECH1, ECHDC2, ECPAS, EDEM2, EEF1D, EEIG1, EFCAB5, EFNA2, EGFL7, EHBP1, EHD4, EHMT1, EIF3D, EIF3L, EIF4A3, EIF5, ELAPOR1, ELF5, ELMO1, ELP3, EML1, ENDOU, ENGASE, ENTPD6, EPHA1, EPN3, EPSTI1, ERAP1, ERAP2, ERBB4, ERCC1, ERGIC3, ERMAP, ERN2, ERO1A, EVA1A, EVL, EXOSC7, EXPH5, EXT2, EYA2, EYS, F2RL1, F5, FA2H, FAF1, FAM107B, FAM110D, FAM114A1, FAM117B, FAM120B, FAM13A, FAM162A, FAM178B, FAM186A, FAM193A, FAM222B, FAM227B, FAM89A, FANCD2, FARP2, FAS, FASTKD4, FAXDC2, FBH1, FBLN5, FBN2, FBRSL1, FBXL13, FBXO34, FBXO40, FBXW8, FCAR, FCER2, FCGBP, FCHSD2, FCN1, FCRL5, FCRL6, FCRLA, FCRLB, FDFT1, FECH, FER1L5, FEZ2, FGFR1OP2, FGFR4, FGGY, FHDC1, FHIT, FHL2, FHL3, FHOD3, FICD, FKBP10, FKBP15, FLCN, FLYWCH2, FMO4, FN3KRP, FNBP4, FOSL1, FOXJ2, FOXN3, FPR1, FPR2, FRMD5, FXR2, FXYD5, GAB1, GABBR2, GABPB2, GALNT18, GALNT6, GARIN1B, GAS7, GASK1B, GATA4, GBP6, GCAT, GCDH, GDE1, GDPD5, GDPGP1, GEMIN2, GID4, GIMAP6, GLG1, GLI4, GLIPR1, GLYR1, GNA11, GNA12, GNAL, GNAO1, GNAT2, GNB1L, GNG7, GNPDA1, GNPTAB, GOLGB1, GORASP1, GP6, GPR107, GPR137B, GPR179, GPSM1, GRB2, GRHL3, GRID2IP, GRIK3, GRM1, GRM3, GRXCR1, GSAP, GSN, GSTT4, GTF2H5, GUCD1, GYS1, GZMB, H2BC1, H2BC5, H6PD, HAO1, HAPLN4, HAUS2, HAUS6, HCK, HDAC5, HDAC7, HDDC2, HDGFL3, HDHD3, HDLBP, HEATR1, HEATR3, HEBP1, HECW1, HERC2, HERPUD2, HFE, HGS, HIBCH, HIP1, HIVEP3, HLA-B, HLA-DOA, HMGN1, HMOX2, HNRNPL, HOXB3, HPCAL4, HPR, HPS1, HPSE2, HR, HS3ST4, HSD17B11, HSD17B12, HSF5, HSP90B1, HTATIP2, HTT, HYAL3, ICAM1, ID3, IDE, IFI35, IFNA16, IFNAR2, IFT122, IFT140, IGF2R, IGFBP7, IK, IKZF1, IKZF3, IL12RB1, IL16, IL17RB, IL17REL, IL18R1, IL20RA, IL20RB, IL22RA2, IL33R, IL7, ILDR1, IMP3, INF2, INHBC, INSIG1, INSR, INTS3, INTS4, INTS6, INTS9, INVS, IPO8, IPPK, IQCE, IQCN, IQGAP1, IQGAP2, IRAG1, IRAK2, IREB2, ISYNA1, ITCH, ITGA1, ITGA11, ITGA9, ITGAM, ITGAX, ITIH3, ITPR3, ITSN1, IVD, JAML, JPH2, JPH3, JUP, KANK3, KASH5, KAT2A, KAT7, KAZN, KBTBD2, KCNA6, KCNB1, KCNB2, KCNC4, KCND3, KCNG2, KCNJ15, KCNK3, KCNN1, KCNN3, KCNS1, KCTD7, KDELR2, KDSR, KHNYN, KIAA0825, KIAA0930, KIAA1328, KIF13B, KIF1B, KIF1C, KIF26B, KIF5A, KLB, KLHDC3, KLHDC4, KLHL29, KLHL36, KLHL5, KLHL8, KLK5, KNG1, KPNA3, KRT20, KRT23, KRT74, KRT77, KSR1, KSR2, KTN1, KYAT3, L3MBTL3, LAG3, LAMA5, LAMC1, LAMC3, LAP3, LBX2, LCLAT1, LCT, LDLRAD2, LDLRAP1, LEPROT, LGALS2, LHFPL2, LHPP, LIAS, LIG1, LIG3, LILRB1, LILRB5, LIMA1, LIN52, LINS1, LIPA, LLGL1, LMBR1, LMNA, LNPEP, LNX2, LOXL2, LOXL4, LPAR5, LPCAT2, LPIN2, LRMDA, LRP1, LRP11, LRPPRC, LRR1, LRRC28, LRRC36, LRRC3B, LRRC8B, LRRC8C, LRRC8D, LRRCC1, LRRN4, LSS, LST1, LTA4H, LTBP1, LTBP3, LTBP4, LYAR, LYLDT1, LYN, LYPD3, LYRM4, LZTS2, MACF1, MAD1L1, MAGI2, MAGI3, MAGOH, MAN1B1, MAN2B2, MANBA, MANBAL, MAP3K10, MAP3K14, MAP3K7CL, MAP7D1, MAPK1, MAPK10, MAPK3, MAPK8IP3, MARCO, MARF1, MATK, MAU2, MBP, MBTD1, MBTPS1, MCEE, MCTP1, ME3, MEAF6, MED10, MED22, MED24, MED29, MED8, MEFV, MEGF11, MEGF9, MEIS3, MFAP1, MFN2, MFSD6, MGME1, MGMT, MGST2, MGST3, MICAL3, MICB, MIEF2, MKNK1, MKNK2, MLF2, MLXIP, MMP14, MMP2, MMP24, MMUT, MORN3, MOV10, MPHOSPH10, MPHOSPH9, MPPE1, MPRIP, MPZL1, MPZL2, MR1, MRC2, MRM1, MRPL52, MRPS10, MRPS17, MS4A14, MS4A15, MS4A4A, MS4A6A, MSH3, MSMB, MSRA, MSRB3, MT1F, MTA1, MTCH1, MTF1, MTPAP, MTRR, MVB12B, MVK, MXD1, MXI1, MXRA7, MYBPC2, MYH15, MYH7B, MYL12A, MYO15A, MYO1A, MYO1H, MYO9B, MYOF, MYOM2, MYORG, MYOT, MYRIP, N4BP2, N4BP2L2, NAAA, NACC2, NAGPA, NANP, NAPB, NARF, NAXD, NBEAL1, NBN, NBPF10, NCALD, NCAN, NCAPD2, NCF4, NCLN, NDUFA12, NDUFAF1, NDUFAF2, NECTIN2, NECTIN4, NEIL2, NFATC3, NFATC4, NFRKB, NFYA, NHERF2, NIBAN2, NINJ1, NIPA2, NIPAL1, NLN, NLRP12, NLRP2, NLRP3, NLRP8, NMNAT2, NMNAT3, NMRK1, NMT1, NMT2, NOD2, NOL4L, NOP16, NOP2, NOS2, NOTCH1, NPLOC4, NPPA, NQO2, NR1D1, NRDE2, NRG2, NRXN2, NSF, NSFL1C, NSUN2, NT5C3A, NT5DC3, NTAQ1, NTMT1, NTRK3, NUDT14, NUFIP2, NUP88, NUP93, NUPR2, NUSAP1, NVL, OAS1, OAS2, OAS3, OAZ1, OGFOD3, OPCML, OPRL1, OPTN, OR6N1, OR9Q1, ORAI2, ORC1, OSBP2, OSBPL2, OSBPL5, OSTF1, OTUB2, P2RX1, PABPC1L, PACSIN1, PADI2, PAG1, PAPSS1, PAPSS2, PAQR6, PARP14, PASK, PCDHGB4, PCGF3, PCM1, PCMTD1, PCNT, PCNX2, PCNX3, PCSK5, PCSK7, PDE1C, PDE2A, PDE4D, PDE8B, PDE9A, PDS5A, PDXK, PDZK1IP1, PER1, PFAS, PFKL, PFKP, PFN1, PGAM1, PGLS, PGM5, PGPEP1, PHC3, PHETA2, PHF11, PHF23, PHGDH, PHKB, PHLDB2, PHLDB3, PHTF1, PHYKPL, PI16, PIAS4, PICK1, PIGP, PIGU, PIGX, PIK3C2A, PIK3IP1, PIK3R6, PINK1, PINX1, PIP4K2A, PIP5K1B, PIP5K1C, PITRM1, PJA2, PKIA, PKN1, PKNOX1, PLA2G12B, PLA2G4C, PLAUR, PLCB1, PLCD3, PLCG2, PLD3, PLEK, PLEKHA7, PLEKHO2, PLGRKT, PLXNA2, PML, PMM2, PMS2, PNKD, PNKP, PNLDC1, PNO1, POLD1, POLDIP3, POLH, POLR1B, POLR1D, POLR1E, POLR2A, POLR2B, POLR2E, POLR2J, POMC, POMT2, POR, POU6F2, PP2D1, PPA2, PPCDC, PPEF2, PPFIBP2, PPIE, PPIH, PPM1F, PPP1CB, PPP2R3A, PPP2R3C, PPP3CA, PPP6R1, PPT1, PPTC7, PRDM12, PRDM7, PRIMPOL, PRKAG2, PRKAR1A, PRKAR2A, PRKCA, PRKCB, PRKCZ, PRORP, PROSER3, PRPF3, PRPF31, PRR14L, PRR30, PRRC2B, PRSS16, PRUNE1, PSAT1, PSD4, PSEN1, PSMA2, PSMA6, PSMB1, PSMC6, PSMD2, PSME4, PSMG1, PSORS1C1, PSORS1C2, PSPH, PSTPIP2, PTAFR, PTCD3, PTGER1, PTGER2, PTGIR, PTH1R, PTK7, PTPN1, PTPRA, PTPRN2, PTPRS, PTPRT, PTTG1IP, PUS10, PYGB, QRICH2, QRSL1, QTGAL, RAB11B, RAB12, RAB31, RAB3C, RAB6A, RABAC1, RABEP1, RABEPK, RAD17, RAD51B, RAD54L, RAF1, RALBP1, RALGPS1, RAPGEF1, RAPGEF3, RASA3, RBBP5, RBBP9, RBFOX3, RBL1, RBM4B, RBM6, RBMS1, RBP5, RBPJ, RCCD1, RCN1, RCN3, RCSD1, RDH13, RECQL5, RELCH, RERE, RETSAT, REV1, RGL1, RGS14, RGS17, RHBDL3, RHCE, RHOQ, RNASET2, RNF103-CHMP3, RNF13, RNLS, RNMT, RNPEP, RP9, RPA1, RPGRIP1, RPH3A, RPL15, RPL28, RPL3, RPS26, RPS3, RPS5, RPS6KA2, RRAGD, RRBP1, RSRC1, RTN4IP1, RUNDC3A, RUNX2, RXFP2, RYR1, S100B, S100P, S100PBP, SAMM50, SAP30L, SAPCD2, SARM1, SARS2, SART1, SAXO2, SAXO5, SBNO2, SCAMP1, SCARB2, SCIN, SCLT1, SCML4, SCN11A, SCO1, SCUBE2, SDF4, SEC11A, SEC14L5, SEC16A, SEC61A2, SECISBP2L, SEH1L, SELL, SELP, SELPLG, SEMA3C, SEMA4A, SEMA4D, SEMA6C, SENP2, SERPINA1, SERPINB1, SERPINB6, SERPINE2, SESN3, SESTD1, SETD1A, SETD1B, SETX, SFT2D1, SFXN1, SFXN4, SFXN5, SGSH, SH2D4B, SH3BGR, SH3BP1, SH3GLB2, SH3PXD2A, SHARPIN, SHISA5, SHISAL2A, SHLD1, SHOC2, SHPK, SHTN1, SIGLEC11, SIGLEC16, SIK3, SIL1, SIRAL1, SIRAL2, SIRPA, SIRPB2, SIRPD, SIRPG, SKA2, SKA3, SKAP1, SKAP2, SKI, SLAIN2, SLAMF6, SLC11A1, SLC12A6, SLC16A10, SLC22A16, SLC24A2, SLC24A4, SLC25A16, SLC25A19, SLC25A25, SLC25A26, SLC25A37, SLC25A42, SLC26A11, SLC27A1, SLC2A11, SLC2A8, SLC2A9, SLC31A1, SLC31A2, SLC35F4, SLC36A1, SLC36A3, SLC37A2, SLC37A4, SLC38A10, SLC38A8, SLC39A3, SLC41A3, SLC43A3, SLC49A4, SLC66A2, SLC6A2, SLC6A6, SLC71A2, SLC7A1, SLC7A5, SLC7A6, SLC9A2, SLCO3A1, SLCO6A1, SLF2, SMAP1, SMARCA4, SMARCC2, SMC1B, SMG5, SMIM1, SMIM14, SMNDC1, SMOX, SMPDL3B, SMTNL1, SMTNL2, SNCA, SNCB, SNED1, SNF8, SNRNP48, SNW1, SNX19, SNX29, SNX30, SOAT1, SOAT2, SOHLH1, SP7, SPAG6, SPATA20, SPATA33, SPATA45, SPATC1, SPATC1L, SPG7, SPI1, SPIB, SPINT1, SPNS1, SPPL2A, SPRYD4, SPTBN2, SRCIN1, SRGAP3, SRI, SRRM2, SRRM3, SSBP3, SSR1, ST3GAL2, ST3GAL5, ST6GAL1, ST6GALNAC2, ST8SIA1, STAB1, STAB2, STAMBP, STARD9, STAT6, STEAP4, STK17A, STK4, STK40, STKLD1, STMN1, STRBP, STRIP2, STX2, SUFU, SULF2, SUMO1, SUN2, SUSD4, SVEP1, SYCE1L, SYK, SYNDIG1, SYNE4, SYNGR3, SYNRG, SYT9, SYTL1, SYTL2, SYTL3, TAMM41, TANC1, TANGO6, TAP1, TAP2, TARM1, TATDN2, TBC1D2, TBCD, TBPL1, TC2N, TCF19, TCFL5, TCIRG1, TCP11L1, TDRD10, TDRD9, TECPR1, TECPR2, TEX10, TFCP2, TFPT, TG, TGIF1, TGM1, THNSL2, TIAM2, TIE1, TIMM23, TIMP2, TIPRL, TJP2, TLN1, TLR5, TM4SF20, TMC5, TMC8, TMED2, TMEM119, TMEM121, TMEM121B, TMEM123, TMEM131, TMEM163, TMEM176B, TMEM178B, TMEM184B, TMEM218, TMEM41B, TMEM45B, TMEM50B, TMEM51, TMEM63A, TMEM86B, TMEM8B, TMEM9, TNFRSF10A, TNFRSF10C, TNFSF4, TNFSF8, TNN, TNS1, TNXB, TOM1, TOMM34, TOMM5, TONSL, TOP1MT, TOR1B, TOX, TPCN2, TPK1, TPM1, TPM2, TPST1, TPST2, TRAIP, TRAK1, TRAPPC12, TRAPPC2L, TRAPPC9, TREM1, TREML4, TRIM5, TRIM9, TRIOBP, TRIT1, TRMO, TRPM6, TRPT1, TRPV1, TSEN2, TSFM, TSGA10, TSPAN14, TSPO, TTC23, TTC39B, TTC39C, TTLL12, TTLL6, TTPAL, TULP2, TUT7, TWSG1, TYK2, UBAP1, UBAP2, UBASH3A, UBE2D1, UBE2E3, UBE2O, UBE3B, UBE3C, UBR3, UBR7, UBTD1, UBXN1, UBXN7, UCP3, ULK3, ULK4, UNC13A, UPP2, UQCC1, UQCC2, UQCRH, UROC1, USF1, USF2, USHBP1, USP20, USP22, USP34, USP48, USP6, UTRN, VAMP1, VARS1, VASH2, VASP, VAV3, VCF1, VCL, VDAC1, VEGFB, VEPH1, VHL, VIPR1, VMP1, VNN1, VNN2, VPS26B, VPS50, VRK3, VSTM1, VWF, WASHC3, WASHC4, WDPCP, WDR25, WDR4, WDR62, WDR73, WDR86, WHR1, WIPF1, WIPI1, WIPI2, WNK2, WNT3, WNT9B, WTAP, WWP2, WWTR1, XAF1, XKR4, XKR6, XRCC1, XYLT1, YAF2, YBEY, YDJC, YEATS2, YY1, ZAN, ZAP70, ZBTB22, ZBTB35, ZBTB47, ZC3H11A, ZC3H18, ZC3H3, ZDHHC22, ZDHHC4, ZFAND4, ZFP1, ZFYVE21, ZGPAT, ZHX2, ZKSCAN3, ZKSCAN5, ZMAT3, ZMYM5, ZMYND12, ZMYND15, ZNF114, ZNF136, ZNF143, ZNF200, ZNF234, ZNF287, ZNF333, ZNF335, ZNF34, ZNF367, ZNF45, ZNF506, ZNF516, ZNF544, ZNF552, ZNF555, ZNF609, ZNF621, ZNF7, ZNF74, ZNF740, ZNF763, ZNF8, ZNF829, ZNF83, ZNF831, ZNF843, ZNHIT1, ZNRF3, ZSCAN21, ZSWIM5
Column: 41398_2021_1756_MOESM1_ESM.xlsx-5_male_baseline_QTLs-nearByGene
Caption: differential GR-response gene expression analysis (combined GR-DEA) in all participants controlling for sex (Fig. **1**)  Supplementary Tables (all)

Genes (366): ABTB3, ACAD8, ADAMTS17, ADAMTSL3, ADD2, ADORA3, AGTR1, ALPK3, ANKRD11, ANKS1B, ANO2, ANXA5, APBB3, ARHGEF3, ARL13B, ARSG, ATP2B4, ATP8B3, ATP8B4, AXL, BABAM2, BAIAP2, BAZ1A, BBS1, BCAS3, BIRC3, BTNL3, C12orf56, C1orf226, C3orf70, C5, CACNA1A, CACNA1E, CACNA2D3, CAMSAP1, CAMSAP3, CAPN1, CAPN2, CARMIL1, CATSPER4, CCDC137, CCDC146, CCDC60, CCND3, CDC27, CDC42BPA, CDC42BPB, CDCA5, CDKL2, CELF2, CFAP57, CHD6, CHLSN, CHMP7, CLEC12A, CLEC4C, CNBD1, CNTFR, COL11A1, COL13A1, COL18A1, COL21A1, COL4A2, COQ6, CORO2B, CPA6, CPLX1, CRAMP1, CREBBP, CSF1, CSMD2, CST7, CTSC, CUL5, CUX2, CXCL16, CYBRD1, DAPK1, DCAF12, DDX11, DEPDC5, DERL2, DIP2A, DLEU7, DLGAP1, DLGAP4, DNM3, DOCK3, DPPA3, DPY19L3, DSCAM, DSCAML1, DYTN, EBPL, EDARADD, EEF1D, EHD2, ELP4, EMC8, ENTR1, EYA2, FAF1, FAM107B, FAM117B, FAM162B, FAM168B, FAM171A1, FAM193A, FAM89A, FDXR, FEZ2, FLCN, FMOD, FOXK2, FRMD3, GANAB, GATAD2B, GCDH, GDPD5, GFRA1, GGT5, GIGYF1, GLB1L2, GMDS, GNB1, GNB1L, GNG7, GPN2, GPR19, GPT, GRAP2, GSTP1, HERC6, HIF1A, HK2, HNF4A, HNRNPK, HORMAD2, HP, HSD17B12, HTT, IGSF11, IHO1, IL20RB, IL6R, INPP4B, INSR, INSYN1, IQGAP2, ITGA3, ITGB2, ITIH1, ITPKB, ITSN1, KAT5, KCNH7, KCNK10, KCNN3, KCNQ1, KCTD2, KIF16B, KIF1A, KIRREL1, KISS1, KRT80, L3MBTL3, LACTB, LCLAT1, LDB2, LIPN, LMO2, LRRK1, LSS, MAN1C1, MAP2K4, MAPRE1, MATN2, MCF2L, METTL8, MFN2, MICOS10-NBL1, MLKL, MNMIP1, MOB1A, MOCOS, MRPL37, MRPL54, MRTFA, MSANTD2, MTSS1, MXD4, MXRA7, MYO15A, MYO18A, MYO18B, MYO3B, NAAA, NACC2, NADK, NAMPT, NDUFAF2, NFKB2, NFX1, NKTR, NLRC5, NMT1, NOLC1, NPR3, NR1I2, NR1I3, NRCAM, NRG1, NRP1, NUMBL, OAS3, OR51B5, OR7G1, P2RX7, PACC1, PALM2AKAP2, PAM, PAPSS1, PATJ, PCM1, PCNT, PDE10A, PDK4, PELP1, PHACTR1, PHF23, PID1, PIP5K1C, PKD1L3, PLA2G4D, PLD5, PLEKHM1, PLOD1, POLR1A, POLR2A, PPFIBP2, PPL, PRDX2, PRKAG2, PRKCE, PRKCSH, PRKCZ, PROC, PRR14L, PRR5L, PRRC2B, PSORS1C1, PTEN, PTGIR, PTPN21, PTPRT, RAB31, RAB3B, RAD51B, RAI1, RALY, RAPGEF1, RASA3, RBL2, RBM23, RETREG1, RFNG, RIN3, RMP64, RNF103-CHMP3, RNF216, RPH3A, RUNX1, RYR1, SAFB, SAMD4B, SARDH, SCGB1D2, SDR16C5, SEC23B, SENP5, SERGEF, SGMS1, SH3GL3, SHROOM3, SIRPB1, SKIC8, SLC13A3, SLC22A25, SLC24A4, SLC35F3, SLC67A2, SLC7A1, SLC7A7, SLCO6A1, SLF2, SLIT1, SMG5, SMPDL3B, SNPH, SNX20, SORBS1, SPATS2, SPNS2, SPNS3, SPTB, SRCIN1, SRD5A2, SRP54, ST3GAL5, ST6GAL1, ST6GALNAC3, ST7, STIP1, STK32C, STK40, SYNGAP1, SYNJ2, TAF8, TANC2, TAP2, TAPT1, TBC1D10A, TBC1D4, TBXAS1, TDRD9, TENM4, TFIP11, TGM5, TJP3, TMEM108, TMEM117, TNS4, TOP3A, TOR1B, TRAFD1, TRAK1, TRDN, TRERF1, TRIM22, TRPC4, TSEN34, TTBK2, TTC24, TUFT1, UBE4B, VPS8, VSTM2L, VTCN1, VWF, WARS1, XPC, ZBTB16, ZC3H18, ZC3H3, ZDHHC18, ZFAND4, ZFP1, ZFP57, ZMYND19, ZNF234, ZNF587B, ZNF589, ZNF598, ZNF71, ZNF763, ZNF862
Column: 41398_2021_1756_MOESM1_ESM.xlsx-6_all_GR_eQTLs-nearByGene
Caption: differential GR-response gene expression analysis (combined GR-DEA) in all participants controlling for sex (Fig. **1**)  Supplementary Tables (all)

Genes (665): ABITRAM, ABL1, ABLIM3, ACAD8, ACADVL, ACP2, ACP3, ACP5, ACTG1, ACTN4, ACTR1A, ACTR3B, ACVR2A, ADARB1, ADAT1, ADCK1, ADORA3, AFTPH, AGFG2, AGTPBP1, AHCTF1, AIDA, AK2, AK4, ALDH9A1, ALG3, ALOX15, AMY2B, ANAPC11, ANKHD1, ANKRD13A, ANKRD36, ANKRD46, ANXA5, AP1G1, APOBEC3G, APOL2, AQP10, ARF4, ARG1, ARGLU1, ARHGAP27, ARHGAP30, ARHGAP33, ARHGEF18, ARL6IP1, ARMC2, ARRDC2, ASL, ATL2, ATM, ATP11B, ATP1A1, ATP2B4, ATP5PO, ATP6V1E2, ATP6V1F, ATP8B2, ATP8B4, ATXN10, ATXN1L, AXIN2, B4GALT4, BAG5, BAP1, BATF3, BCAP29, BIN2, BIRC3, BIVM, BOLA3, BRI3, BTNL3, BUD13, C11orf68, C17orf58, C17orf75, C18orf21, C19orf12, C1orf159, C1orf216, C9orf78, CACFD1, CACNA1D, CACNA1E, CACTIN, CAMK2N1, CAPN12, CARS1, CASS4, CCDC15, CCDC17, CCDC34, CCDC60, CCNI, CCNJL, CCT2, CD320, CD74, CD8A, CD93, CDC16, CDC42, CDCA5, CDK5, CDK5RAP3, CDKN2C, CEP250, CEP95, CERT1, CFAP44, CHCHD2, CHCHD3, CHCHD7, CHD1L, CHI3L2, CHML, CHMP1A, CHMP2A, CHSY1, CHURC1, CIAPIN1, CLC, CLCN6, CLEC12A, CLEC4C, CLIC3, CLIC4, CLK4, CMTM3, CNNM1, CNOT3, CNOT7, CNTNAP2, CNTRL, COA1, COG5, COL18A1, COL6A2, COMMD6, COMT, COPS3, COPS5, COPS8, COQ8A, CORO1B, COX17, COX4I1, CPA3, CRAMP1, CST7, CTDNEP1, CTNNA1, CTSC, CUL9, CWF19L1, CYBRD1, CYP1B1, CYP27A1, DAPK1, DBP, DCAF4, DCTD, DDX11, DEF8, DENND1A, DET1, DFFB, DGCR8, DIAPH1, DIP2A, DIPK1A, DISP1, DNAJA4, DNAJC17, DNASE2, DOHH, DPP3, DPP4, DPY19L1, DPY30, DTD1, DUS3L, EBPL, EDARADD, EEF1B2, EFNA4, EIF3M, EIF4G2, EIF5, EIF5AL1, ELMO2, EMC6, EML3, ENC1, ENTR1, EPB41L5, EPHA8, ERAP2, EVI2B, EVL, EWSR1, EXO5, EXOSC1, EXT2, FAAP20, FAF1, FAM107B, FAM117B, FAM120B, FAM209B, FAM89A, FBXL15, FBXL5, FBXO7, FBXW7, FCN1, FCRL3, FEN1, FEZ1, FEZ2, FGF18, FH, FHIP1B, FLAD1, FLCN, FMO2, FN3KRP, FOXC1, FOXN3, FTH1, GALK1, GAMT, GATA3, GATD3, GDPD5, GIMAP4, GLCE, GLMP, GMCL1, GNA13, GNG7, GNG8, GNS, GOPC, GPER1, GPM6A, GPR162, GPR65, GPSM2, GPX4, GRAP2, GRINA, GSDMA, GTF2F2, GYPC, H2BC5, HABP4, HBG1, HDAC3, HDGFL2, HIF1A, HLA-A, HMGB1, HMGN1, HMGN2, HNRNPAB, HNRNPDL, HNRNPK, HOXB2, IDE, IFFO1, IFIT3, IFT52, IGLL1, IKBIP, IL11RA, IL15, IMPDH2, ING2, INPP5E, INTS6, IP6K2, IQGAP2, ITGB1, ITGB2, JMJD1C, JMJD6, JUP, KAT8, KCNH6, KCTD15, KIAA0513, KIF27, KIT, KRABD3, KRT72, KYNU, LACTB, LANCL1, LAPTM5, LBH, LCLAT1, LILRA5, LNPK, LPP, LRP8, LRRC28, LRRC57, LSM1, LSS, LYPLAL1, MAF1, MAL, MANSC1, MAP2K7, MAP3K20, MAPKAPK3, MAPRE1, MCRS1, MEMO1, MEPCE, METTL23, MFAP1, MFN2, MGA, MGRN1, MLKL, MOAP1, MRPL20, MRPL9, MS4A1, MSRB2, MTFP1, MTMR3, MTMR9, MTSS1, MTURN, MUS81, MVP, MYL4, NAA25, NAAA, NAP1L4, NARS2, NAXD, NCEH1, NDUFAF2, NDUFB6, NELL2, NFKBIZ, NGRN, NIPSNAP2, NKAPD1, NKX3-1, NLRC4, NMRAL1, NMT2, NNAT, NOD2, NOP14, NOP56, NPTN, NR1D1, NR2C2, NSG1, NSRP1, NSUN3, NT5C2, NUBPL, NUDT15, NUDT16L1, NXPE3, OARD1, OAS1, OGFOD1, ORM1, OSBP2, OSGEP, OVGP1, PAIP2, PAM, PAPSS1, PARL, PATL2, PBLD, PCBP4, PCSK5, PDCD5, PDE6G, PDK2, PDK4, PEDS1, PEG3, PFKL, PFN1, PGD, PHACTR1, PHETA1, PHF19, PI16, PIGO, PIK3C3, PIK3IP1, PIM3, PITPNB, PKP4, PLCG1, PLCH2, PLEK2, PLEKHB2, PLEKHG3, PMVK, POGLUT3, POLR3B, POMT2, PPFIBP2, PPHLN1, PPP1CB, PPP1R13B, PPP1R8, PPP2CA, PPP2R3A, PPP2R5A, PPP4R3B, PRDX2, PRKAB1, PRKCH, PRKCQ, PRMT2, PRMT5, PRORP, PRP4K, PRR13, PSMA1, PSMA6, PSMB8, PSMC4, PSMD2, PSMD6, PTEN, PTGDS, PTPN12, PWP1, PWWP2B, PYHIN1, PYM1, QDPR, QSOX1, RAB29, RAB32, RABGGTB, RABL6, RAD51D, RALY, RANGAP1, RAP1GDS1, RAP2B, RAPGEF1, RBL2, RBM34, RBM7, RCAN1, RCC1, RER1, RFC4, RGMA, RGS12, RHOG, RIOK1, RMDN1, RMI1, RNASE6, RNASEH1, RNASEH2A, RNASET2, RNF14, RNLS, RNPS1, RO60, RPA3, RPL26, RPL39L, RPP25L, RPS13, RPS2, RPS28, RRAS2, RRBP1, RRP1B, RRP7A, S100A13, S1PR3, SAMD3, SARAF, SCLT1, SCRN1, SDAD1, SEC22C, SELENOM, SENP2, SENP5, SERPINB6, SFT2D1, SGSM1, SHARPIN, SHC1, SHMT1, SHTN1, SIDT1, SIPA1, SIRPA, SIRPB1, SIRPG, SLBP, SLC20A1, SLC22A23, SLC24A4, SLC25A29, SLC29A2, SLC35A4, SLC35B1, SLC35F5, SLC37A1, SLC37A3, SLC4A5, SLC67A2, SLC7A7, SLC9A4, SLCO4C1, SMARCA4, SMCHD1, SMIM14, SMPDL3A, SNAPC1, SNRPB2, SNUPN, SOCS4, SON, SOX13, SP110, SPG7, SPRTN, SPTBN4, SPTLC2, SRC, SRP54, SRSF6, ST3GAL5, ST7, ST8SIA4, STAMBP, STAU1, STK3, STN1, SUB1, SULF2, SULT1B1, SUMO2, SUPT20H, SYF2, SYNJ2, SYT15, TAGLN, TAPBP, TBC1D2B, TBC1D9B, TCP11L1, TCTN1, TCTN3, TESC, TFIP11, TGIF1, THAP4, THBS1, THBS3, TIGD2, TIMM23, TLE1, TMEM107, TMEM154, TMEM169, TMEM176A, TMEM176B, TMEM267, TMEM51, TMEM59, TMUB1, TNFRSF10A, TNIK, TNPO3, TOB1, TP53BP1, TPI1, TPST2, TRAF6, TRAK1, TRAM1, TRAPPC3, TREM1, TRIAP1, TRIM10, TRIM5, TRPT1, TTI2, TTYH3, TUT1, TUT7, TWIST2, TWSG1, TYSND1, UBE2G2, UBE2V2, UBN1, UBR3, UBXN6, UPF2, URB2, USP1, USP32, USP34, VN1R2, VPS26B, VPS9D1, WARS1, WASHC5, WDR53, WDR74, WTAP, XPO4, YBEY, YJU2, YY1AP1, ZBED11, ZBED5, ZBTB39, ZC3H18, ZC3HAV1, ZCWPW1, ZDHHC16, ZFAND2B, ZFAND5, ZFYVE16, ZMYND15, ZNF136, ZNF18, ZNF223, ZNF232, ZNF250, ZNF30, ZNF407, ZNF432, ZNF451, ZNF514, ZNF536, ZNF559, ZNF564, ZNF616, ZNF622, ZNF626, ZNF683, ZNF691, ZNF791, ZNF823, ZNFX1
Column: 41398_2021_1756_MOESM1_ESM.xlsx-6_all_GR_eQTLs-Gene_symbol
Caption: differential GR-response gene expression analysis (combined GR-DEA) in all participants controlling for sex (Fig. **1**)  Supplementary Tables (all)

Genes (572): ABHD15, ACOT8, ACSL3, ACVR2A, ACYP1, ADHFE1, ADIPOR1, ADO, ADSL, AGAP1, AGAP3, AGO4, AGPAT1, AKAP11, AKAP3, ALDH18A1, ALKBH1, ALPK1, ALPL, ANKMY1, ANKS6, ANXA1, AP3D1, AP3S1, APOBEC3F, AQP10, ARAP3, ARFGAP2, ARHGAP24, ARID5B, ARL2BP, ASB7, ASCC3, ASNS, ASPSCR1, ASXL1, ATG4D, ATP5PF, ATP6V1G1, AXIN2, BABAM2, BACH2, BANF1, BBX, BCL11A, BCL2L1, BIRC3, BIVM, BLMH, BLZF1, BPTF, BRMS1, BTNL3, C11orf68, C15orf61, C3AR1, CABLES2, CAD, CALML4, CARHSP1, CARS1, CBLB, CCDC149, CCDC50, CCNJL, CCNT2, CCR1, CCZ1B, CD164, CD1A, CD22, CD300LF, CD79A, CD79B, CD96, CEACAM3, CEACAM6, CEBPE, CEP19, CEP250, CERK, CFAP298, CFHR2, CGGBP1, CHCHD2, CHCHD3, CHD6, CHI3L2, CHRNA10, CKS2, CLCN6, CLEC10A, CLEC12A, CLEC2B, CLEC4A, CLEC4C, CLK2, CLN3, CLRN1, CNBP, CNIH1, CNOT3, COASY, COG7, COPS3, COPS8, COQ2, COQ6, COQ8A, CPEB4, CPNE2, CPT1B, CPT2, CRY2, CSDE1, CSE1L, CSTF3, CTDNEP1, CTSC, CTSO, CUL9, CYBRD1, CYLD, CYP1B1, DAPP1, DBI, DBT, DCP1B, DDB1, DDHD2, DDOST, DDR1, DDRGK1, DENND1C, DHRS1, DHX34, DIP2A, DMWD, DNAJC14, DNASE2, DNTTIP1, DOP1B, DPH2, DPP8, DSE, DTD1, DUS1L, DUS2, DUSP10, DUSP6, DUT, DYNLT1, DYRK2, DYRK4, E2F4, ECHDC1, EHBP1, EIF2S1, EIF4G1, EIF4G3, EIF5, ELOVL1, EML4, ENC1, ENG, EPHB6, EPN2, EVI5L, EWSR1, EXOC7, EXOSC9, F11R, FAM120B, FAM168B, FAM193B, FAM89A, FARS2, FASN, FBXL5, FCN1, FCRL3, FEM1C, FFAR2, FHIP2B, FICD, FKBP3, FSD1, FXN, FXR1, GABPA, GALC, GALK1, GALNT1, GAPDH, GATB, GCHFR, GDPD1, GFUS, GGCT, GJC1, GLB1, GLMP, GMPR, GNL3, GOSR1, GPR160, GPS1, GRINA, GSDMB, GSTO1, GTF2F1, GTF2H1, GYPC, H2BC12, HABP4, HAPSTR1, HCAR3, HEATR1, HERPUD2, HIP1R, HIVEP3, HMG20A, HMGN4, HNRNPAB, HNRNPUL1, HPS4, HSD11B1L, ICA1, ICAM3, IFFO1, IFIT3, IL18R1, IL18RAP, ILK, IMPDH1, ING3, INIP, INTS4, INTS6, IRX1, ISCA1, ISOC2, ITGAE, ITGB1BP1, ITM2C, KBTBD7, KCNMB1, KCTD5, KDELR1, KDSR, KIF1B, KLHL18, KLHL5, KLHL8, KLRC3, KRIT1, KTN1, LBH, LINS1, LIPE, LONP1, LRP10, LRR1, LYRM7, MACROH2A1, MAEA, MAP3K4, MAP3K7, MAP4K5, MAPK1, MAPK7, MAX, MED27, MEI1, METRNL, MLEC, MLKL, MMP9, MNT, MPST, MRFAP1L1, MRPL21, MRPL35, MRPL43, MRPL55, MRPS27, MS4A6A, MSH3, MTAP, MTLN, MTMR3, MTMR4, MTMR6, MTSS1, MUTYH, MZF1, MZT2A, NAF1, NAPSA, NARS2, NBPF10, NBPF3, NCAM1, NCK1, NCK2, NCR3LG1, NDUFA8, NDUFAF7, NEDD9, NELFCD, NEXN, NF1, NFKBIE, NGDN, NGRN, NIFK, NLRP1, NLRX1, NMD3, NMT2, NOAZFP, NOC4L, NOD2, NOL12, NOP56, NPSR1, NRDE2, NSF, NXF1, NXPE3, OAS1, OGG1, PABPC1, PAK4, PAM, PANX2, PAPSS1, PARP16, PATL2, PCDHB9, PCNX2, PDIA6, PDLIM5, PDS5B, PFAS, PFDN1, PFKP, PFN1, PGGT1B, PGM5, PHACTR1, PHF19, PHF20, PHPT1, PIK3R6, PITPNM1, PLA2G2D, PLAGL1, PLAUR, PLEK2, PLEKHJ1, PLIN3, PLXNB2, POLE4, POLL, POLR2G, POLR2J3, POLR3F, POMGNT2, POMT2, POP5, PPCS, PPDPF, PPFIA1, PPID, PPP1CA, PPP1R7, PPP2R1A, PRAM1, PRDX5, PRELID3B, PRKAB2, PRKCA, PRMT2, PRMT5, PRORP, PROS1, PRPF4, PRR7, PRRC2A, PSMA6, PSMB8, PSMC3, PSMD6, PTP4A2, PTPN11, PTTG1, PXMP2, PXYLP1, QDPR, RAB12, RAB33B, RAB5C, RABAC1, RABGAP1L, RAC1, RAI1, RANBP3, RAPGEF1, RASGRP1, RBM15, RBM47, RBMS1, REC8, RERE, REXO2, RGL4, RINT1, RIT1, RNASE3, RNF135, RNF149, RNF34, RO60, ROCK2, RPA3, RPL15, RPL19, RPL36, RPS15A, RPS26, RPS28, RRAS2, RREB1, RRM2B, RTRAF, S100PBP, SAMD4B, SCAF11, SDF2L1, SDHB, SELENON, SH2D1B, SH3BGRL2, SHARPIN, SHMT1, SIPA1L1, SIRPG, SLC15A4, SLC35F5, SLC37A1, SLC37A2, SLC40A1, SLC66A3, SLC67A2, SLC7A6OS, SMARCA4, SMARCB1, SMPDL3A, SNRNP35, SNRNP40, SNRPB2, SNRPG, SPAG9, SPOP, SPTLC1, SRFBP1, SRP54, SRRM2, SSR2, ST7, STAM, STARD3, STAT5B, STK11, SULF2, SUSD5, SUZ12, SYNJ2, SYT15, TADA3, TANK, TAPBP, TAPBPL, TARBP2, TBC1D23, TCHP, TDRD1, TEX2, TFIP11, TGFB3, THAP12, THNSL2, TIAM2, TIPE2, TLK2, TMBIM4, TMED7, TMEM154, TMEM156, TMEM176A, TMEM45B, TMUB2, TNFSF8, TOB1, TPGS2, TPP2, TRADD, TRIM23, TRIM8, TRIP12, TSPAN14, TSPAN32, UBASH3B, UBE2G1, UBE2L3, UBP1, UFL1, UPB1, UPF1, UQCC4, UQCRC1, URB2, USP49, USP7, VAV2, VDR, VHL, VPS13B, VPS26A, VPS26B, VPS8, VRK1, VTA1, WDFY3, WDR53, WDR7, WDR74, WIPF1, XPO4, XRN2, XYLT1, YBEY, YEATS2, YPEL3, ZBED5, ZBTB16, ZBTB48, ZC3H7A, ZC3HAV1, ZDHHC14, ZFP36, ZFP82, ZFYVE1, ZGPAT, ZMYM5, ZNF256, ZNF26, ZNF263, ZNF3, ZNF333, ZNF35, ZNF45, ZNF511, ZNF514, ZNF589, ZNF615, ZNF655, ZNF707, ZNF800, ZNF865, ZXDC
Column: 41398_2021_1756_MOESM1_ESM.xlsx-7_female_GR_eQTLs-Gene_symbol
Caption: differential GR-response gene expression analysis (combined GR-DEA) in all participants controlling for sex (Fig. **1**)  Supplementary Tables (all)

Paper: PMC8669026 (part 4 of 5)
